Source: Rummagene, which extracts columns of genes from supplementary tables. Genes are given as human symbols even where the study used another organism, and not in the table's order.

Genes (10): FUS PFN1 UBQLN2 OPTN NEK1 TBK1 TARDBP VAPB SETX SOD1
Column: nihpp-2023.09.30.23296353v2.nxml--ALS_Confirmed
Caption: gene set enrichment analysis was conducted using the gene strength association list outlined in **Table 1**  ALS gene association strengthANGDAOEWSR1NEFHPRPHSQSTM1SSI8L1TAF15

Genes (13): SPG11 ALS2 ERLIN2 SIGMAR1 MATR3 CHCHD10 ATXN2 CHMP2B VCP KIF5A FIG4 DCTN1 GRN
Column: nihpp-2023.09.30.23296353v2.nxml--ALS_Plus
Caption: gene set enrichment analysis was conducted using the gene strength association list outlined in **Table 1**  ALS gene association strengthANGDAOEWSR1NEFHPRPHSQSTM1SSI8L1TAF15

Genes (8): ANXA11 DNAJC7 CCNF TUBA4A LGALSL TIA1 GLT8D1 ERBB4
Column: nihpp-2023.09.30.23296353v2.nxml--ALS_Replication_Needed
Caption: gene set enrichment analysis was conducted using the gene strength association list outlined in **Table 1**  ALS gene association strengthANGDAOEWSR1NEFHPRPHSQSTM1SSI8L1TAF15

Genes (7): ANG DAO TAF15 NEFH SQSTM1 EWSR1 PRPH
Column: nihpp-2023.09.30.23296353v2.nxml--ALS_Weak_Evidence
Caption: gene set enrichment analysis was conducted using the gene strength association list outlined in **Table 1**  ALS gene association strengthANGDAOEWSR1NEFHPRPHSQSTM1SSI8L1TAF15

Paper: PMC10593055
